Paper: PMC7110660
Source: Rummagene, which extracts columns of genes from supplementary tables. Genes are given as human symbols even where the study used another organism, and not in the table's order.

Column: 13059_2020_1995_MOESM4_ESM.xls-U87-gname
Caption: In GBM (U87), DIPG (SF8628), and NHA cells, lncGRS-1 expression was decreased by 80–88% 2**4**  Additional file 4: Table S3. DESeq2 output of differentially expressed genes following ASO knockdown of lncGRS-1 compared to negative control ASO in GBM U87, DIPG SF8628, and NHA cells
Genes (716): ACOT7 ACP5 ACSF2 ACSF3 ACSL5 ACTBL2 ACTC1 ACTL10 ADAM22 ADAM7 ADAMTS12 ADAMTS13 ADAMTS5 ADAMTSL1 ADAP2 ADORA1 AFAP1L1 AFG1L AFP AGTR1 AJUBA AKT1 AKT3 ALDOC AMHR2 AMIGO1 ANAPC10 ANK2 ANKRD1 ANKRD23 ANKRD28 ANKRD37 ANKRD44 ANTXR1 ANXA10 AOC2 AOC3 AP1S3 APBB2 APIP APOC1 APOE APOH AQP3 ARFGEF1 ARHGAP11B ARHGAP26 ARHGAP30 ARHGAP32 ARHGAP33 ARHGAP9 ARHGEF10 ARHGEF17 ARHGEF2 ARHGEF26 ARHGEF9 ARL13B ARL8B ARRB1 ASAP2 ASCL5 ATF3 ATF4 ATOH7 ATP2B4 ATP6V0D2 ATXN7L1 ATXN7L2 AUNIP AVIL AVPI1 B3GNT8 BARD1 BBC3 BBS9 BCAR1 BCL2L11 BEST1 BEX1 BEX2 BEX4 BICC1 BRCA1 BRME1 BTG1 BTG2 C11orf86 C11orf96 C14orf93 C21orf58 C4orf33 C5AR1 C5AR2 CACNA1C CALB2 CALCB CALHM3 CAMK2G CAMKK2 CASK CASQ1 CBX4 CCBE1 CCDC125 CCDC152 CCDC57 CCDC71L CCIN CCL26 CCNDBP1 CCNG2 CCR7 CCRL2 CD14 CD24 CD2AP CD33 CD55 CD79A CDA CDC14B CDCA7 CDIN1 CDKAL1 CDR2L CEBPG CENPP CEP128 CEP170B CEP85L CERKL CFAP263 CFAP91 CGGBP1 CHAC1 CHD6 CITED1 CIZ1 CKB CLCC1 CLHC1 CLIC3 CLOCK CLYBL CNN1 COP1 COQ8A CORO2B CORO7 CPA4 CRABP2 CTDSPL CTH CUL1 CYB5R5 CYP11A1 CYP19A1 DACT1 DACT3 DCAF16 DDAH2 DDIT3 DDR2 DDX50 DDX60L DIAPH2 DIO2 DIP2C DISC1 DISP1 DLG1 DMKN DMXL2 DNA2 DNAH1 DNHD1 DOCK1 DOCK11 DOK4 DPEP2NB DPF3 DPY19L1 DRAM2 DROSHA DTL DUS2 DUSP14 DYM DYNC2I1 DZIP1 E2F2 EBF1 EBF2 ECE2 ECM2 EDN1 EEF1A2 EEFSEC EFNA1 EFNA3 EHMT1 EIPR1 ELFN2 ELK3 EML4 ENKUR ENOX1 EPB41L2 ERBB2 ERC1 ERG ERICH2 ERMARD ESYT2 ETV5 EVA1B EVC EVI2B EVI5 EXD3 EXOC2 EXOC4 FAM149B1 FAM180B FAM186B FANCA FANCC FAR2 FARS2 FBXL13 FBXL7 FBXO36 FCER1G FERMT3 FGF13 FHIT FHOD3 FIBIN FILIP1 FILIP1L FMN1 FOXC1 FOXK1 FOXP2 FRAT1 FSTL3 FUBP3 GAB2 GABARAPL1 GALNT13 GALNT7 GALR2 GCLC GDAP1L1 GDF15 GINS1 GK GLRX3 GNAQ GPER1 GPHN GPR161 GPR183 GPR37 GPR39 GPR84 GPRC5B GPRC5C GPX1 GRB10 GRIK5 GRIP1 GRK3 GSE1 GTF2IRD1 H2AC18 H2AC25 H2AC6 H2AC8 H2BC12 H2BC21 H2BC5 H3C6 H4C15 H4C5 H4C8 HABP4 HCAR2 HECW2 HELLS HERC1 HERC3 HERPUD1 HES7 HEXIM1 HEY1 HHAT HIC1 HIF1AN HKDC1 HMBOX1 HPRT1 HSPA12A IFI27L1 IFI30 IFIT3 IGF2R IGFBP6 IGFL2 IL11 IL1A IL1B IL1R1 IL33R INHBE INPP4A INSR INSYN2B INTS3 IP6K3 IQCE IRAK1BP1 IRF7 IRS2 ISG15 ITGB7 ITPKC ITPR2 JAKMIP2 JAZF1 JPH1 JUNB KCNA10 KCNK13 KCNQ1 KCNRG KCNS1 KDM7A KIAA0513 KIAA1671 KIF16B KIF3C KLF11 KLF5 KLF9 KLHDC7B KLHL29 KLHL31 KLHL38 KRT34 KRT75 KRT78 KRTAP1-5 KYAT3 LARP1 LAS1L LDLRAD3 LINGO2 LMBR1 LMTK1 LPAR2 LRATD1 LRMDA LRP1B LRRC1 LRRC20 LRRC24 LRRC4 LRRN4CL LRRTM2 LSMEM1 LURAP1L MAFB MAGI1 MAGI3 MAML2 MAN1C1 MAP1LC3B MAP1LC3B2 MAP3K3 MAP3K5 MAP3K8 MAP4K3 MAPK10 MARCKSL1 MAST2 MATR3 MBD5 MCAM MCM5 MDK MED13L MED27 METTL15 MFNG MFSD11 MGAM2 MGAT5B MINAR1 MISP MMP15 MMP3 MMRN2 MMS22L MOSPD1 MPZ MRPS25 MRPS27 MSC MSH2 MSI2 MTCL1 MTG2 MTHFD1 MTHFD1L MTMR12 MUC12 MUC13 MVB12B MXD1 MYCL MYLK MYO1G MYO3B MYO5A MYORG N4BP2L1 NALF1 NANOS1 NAPRT NAT16 NAXD NBEA NCAPD3 NCOA2 NEBL NECAB3 NECTIN4 NEU4 NFAT5 NFE2 NFIL3 NHS NIPAL4 NIPBL NIPSNAP3B NLRP2 NOS3 NPAS1 NPAS2 NPHP4 NR3C1 NR6A1 NRXN3 NTSR1 NUMB NUPR1 OASL ODAPH ORC1 OSBPL5 OTUD1 OVGP1 P2RX4 PACS1 PALM2AKAP2 PALM3 PANX1 PAPPA2 PAQR5 PARPBP PASK PCBP3 PDCD4 PDCD6 PDGFA PDK3 PEX14 PFAS PFKL PHLDA2 PHYHIP PITPNA PITPNM1 PITPNM2 PLCB1 PLCB4 PLD6 PLK2 PLK3 PLXNB3 PMAIP1 PNRC1 POLA1 POLQ POLR3E POU2F1 PPFIA1 PPFIA2 PPFIBP2 PPIP5K1 PPM1F PPP1R3B PPP2R3B PPP2R5C PPP3CA PPY PRDM1 PRIM2 PRKCA PRKG1 PRR9 PSD3 PSG4 PTBP3 PTPN11 PTPN6 PTPN9 PTPRG PTRHD1 PXYLP1 R3HDM2 RAB27B RAB40C RABGAP1L RABL2B RAD51AP1 RALGPS1 RAP1GAP2 RASD1 RASSF7 RBL1 RBM19 RBMS3 RBP1 RDH8 RENBP REXO1 RGP1 RHBDD1 RHBDF2 RHOB RHOF RHOT1 RHPN2 RILP RMND5A RND3 RNF19B RNGTT RNPEPL1 RPS6KL1 RPTOR RRAD S1PR1 SAMD12 SAMD9 SAMHD1 SARDH SAT1 SCAND3 SCART1 SCFD2 SCLT1 SCMH1 SEMA3B SEMA5A SEPHS2 SERTAD1 SESN2 SFN SFT2D1 SH3D19 SH3GLB2 SHTN1 SIAH2 SIPA1L1 SKI SKIL SKP2 SLC16A7 SLC19A1 SLC1A1 SLC1A5 SLC25A13 SLC30A9 SLC35B4 SLC35F4 SLC36A1 SLC3A2 SLC41A2 SLC44A1 SLC45A4 SLC4A3 SLC6A17 SLC9A9 SLCO3A1 SLITRK3 SLPI SLX4IP SMARCA1 SMARCA4 SMPDL3B SNAI1 SNCG SPACDR SPATA6 SPIDR SPINK1 SPRR2D STAU2 STBD1 STMN4 STX8 STXBP4 SUSD6 SYDE1 SYNPO2L SZT2 TACC3 TAF3 TAMALIN TAS1R1 TASP1 TBC1D14 TBC1D5 TBCK TBL1X TCAF2 TENM3 TENM4 THADA THAP2 THBS4 THSD4 TLCD1 TMCC2 TMED1 TMEM135 TMEM140 TMEM150A TMEM161B TMEM63A TMEM65 TMEM88 TMEM8B TNFAIP2 TNFAIP6 TNFSF13B TP53I3 TP73 TPBG TRAPPC13 TRAPPC9 TRIB1 TRIB3 TRIM13 TRPC4AP TSLP TSPAN5 TSPYL2 TTC28 TTC7B TTLL5 TTPA TULP4 TYW1 UBASH3B UBE2E1 UBOX5 UBR3 UCKL1 ULK4 UNC5B USP25 USP49 UST VCAN VEGFC VOPP1 VPS13B VPS13D VPS35L VPS51 VPS53 VPS8 VPS9D1 VTI1A VWA7 VWA8 WASHC5 WDPCP WDR27 WDR37 WDR70 WDR76 WDTC1 WWP2 XPR1 XRCC3 XXYLT1 XYLT1 YJEFN3 ZC3H12A ZEB2 ZFP42 ZGLP1 ZGRF1 ZMYM4 ZNF280A ZNF367 ZNF385A ZNF425 ZNF469 ZNF696 ZRANB3

Column: 13059_2020_1995_MOESM4_ESM.xls-NHA-gname
Genes (14): ACSF2 C14orf93 GNAQ LLGL2 LRRC4 NLGN1 RIMBP2 SLC25A21 SLCO3A1 TSHZ2 TSPAN5 UCKL1 WWOX XXYLT1
